Paper: PMC10920636
Source: Rummagene, which extracts columns of genes from supplementary tables. Genes are given as human symbols even where the study used another organism, and not in the table's order.

Column: 41467_2024_45615_MOESM4_ESM.xlsx-Summary-Unnamed_0
Genes (48): TXNDC5, ERP29, PKMYT1, CYB5R3, HSPA1A, TMED2, UFL1, RTN3, TMED10, HADHB, STX18, SLMAP, NUCB2, LRRC59, CNPY2, ATP2A2, CCDC47, PTPN1, POR, CAMLG, TMED9, SLC39A14, YIPF6, RPN1, GNA13, ARL6IP1, RAB14, RPL10, PCMT1, SYNCRIP, STX5, TMED7, ABCB6, ATP2B1, RDH14, CALU, NCLN, NCSTN, RPN2, ATP1A1, GHDC, SEC63, VCP, DHRS1, SEC62, CLGN, RRAS2, RAB1A

Column: 41467_2024_45615_MOESM4_ESM.xlsx-Replicate_1-Gene_names
Genes (963): RPN2, RETSAT, PUS1, ACO2, ATP5MJ, CNP, NDUFS2, STOML2, FAM3C, TOMM20, COQ8A, CALR, ADGRL4, NDUFS8, SPINT2, UQCC2, SCAMP4, RPS19, RDH14, TMED4, OGDH, EPHX1, CLPTM1L, ATP6V0A1, GNS, SLC12A2, SCO1, MRPS26, AGPAT5, CD276, SPCS2, ATP1A1, MRPL54, COX6B1, RRBP1, BPNT2, UQCRQ, GNA13, FLOT2, PRDX1, HSPA8, NDUFS4, MRPL44, SPTBN1, SERPINH1, SRPRA, NDUFA9, OCLN, DLST, RTN4, RPL3, KRT10, RPL31, IGF2R, BCL2L13, PABPC4, ATAD1, EPB41L3, MRPL41, POR, VDAC2, SACM1L, SSR3, PPIF, RAP1A, MRPL24, RPS24, SLC25A6, SLC44A1, CS, TIMM50, PFN1, NDUFB6, RPL22, RNF5, LSS, ATP5F1B, SNAP23, GTPBP10, RPSA, TMT1A, RAB34, RPL13A, SFXN3, TIMM29, OCIAD1, MRPS16, BSG, DERL1, TMEM177, AUP1, TMX2, COMTD1, LRRC59, PTRH2, YWHAB, EMC1, PEX14, MRPL50, PPL, SDHA, HLA-A, RDH11, RAP2C, TFRC, VMP1, MRPL21, SCAMP3, LONP1, MRPL35, MRPS22, NDUFA8, NT5DC2, RPL6, OPA1, YIF1B, NPTN, RPL34, CEPT1, KRT1, HIF1A, TMEM11, COX6A1, PCYOX1, VDAC1, RAB14, MRPL12, MRPL46, ABCC4, DSP, RAB7A, MRPL20, EMB, NSUN2, NDUFB10, HNRNPA2B1, CXADR, HSPA5, ATAD3B, HARS2, MRPL47, MRPS11, TOR1AIP1, MTDH, HSPD1, RPL30, RPS4X, IDH3B, ACAT1, TMED5, IMMT, TMED7, ITPR3, ELOVL1, BAK1, MRPS17, COX20, GRPEL2, CD59, MRPL58, NME4, SRPRB, ANKRD46, ATP5PD, RPL35A, NT5C1B, CLTC, ATPAF1, ECH1, NDUFV1, NDUFS6, DARS2, MRPL4, ATP5F1A, MRPS7, ATAD3A, RPS9, NCSTN, SLC39A14, PDIA6, CYB5R3, RPL13, PDK3, MRPL23, FNDC1, RAB21, CHTOP, TAFA5, GRSF1, TBCK, ASPH, RPL23A, SPRYD7, ABCB10, RMDN3, ALDH18A1, RPS14, RAB4A, CTNNB1, TRAPPC4, SEC62, GOLM1, SLC25A19, AGK, SSBP1, SENP8, ABHD16A, MRPL38, HCCS, PC, GOLGB1, RPS29, PTGFRN, DPM1, GATD3, AASS, NECTIN2, RPS2, POLRMT, MRPS34, GFM1, TMX3, BCAT2, WFS1, GPT2, F11R, GNB4, NDUFA6, ALDH1L2, PPP1R10, CERS2, STIM1, EPB41L2, PHB2, GAPDH, MRPS18A, LCLAT1, NDUFA10, MRPL1, AFG3L2, MRPL51, MRPS10, CEP135, MRPS6, CYCS, RPL7A, DCXR, LRPPRC, SLC27A4, SLC25A1, SPCS3, TMED10, TMEM223, NDUFA7, GOLGA5, SEC22B, DHX30, RPL35, ZFPL1, RPS16, HADHB, ARL6IP1, SNRPD1, PGAM5, RAB35, KRT9, NDUFA2, SLC2A1, NSDHL, MGST2, NDUFV2, TIMM44, DDOST, HIGD1A, CFL1, APOO, GPX8, KGD4, MAVS, SDF2L1, HYOU1, APOOL, UQCR11, TMED3, COX7C, CLIP2, TSPAN3, OXCT1, UQCRC2, RPS15A, MTHFD1L, RPL27, RPL11, HSD17B10, DHRS7B, ETFA, SLC25A12, ACTBL2, JUP, FASTKD5, ATP1B1, SCAMP2, PTK7, EBP, G3BP1, PPIA, SLC25A24, NME3, RPS3A, RAB5C, MRPL49, ROMO1, FASTKD4, MTHFD2, ATP5MK, SLC25A22, HSPA9, SURF4, MRPS24, SAMM50, NDUFB8, ECI2, ATP5F1C, ATP6V0D1, GK2, VKORC1L1, GLA, COXFA4, RPS7, ERLIN2, ATP5MF, PIK3CB, CLPX, ETFDH, RCN1, NDUFS5, MRPS28, NADK2, GADD45GIP1, SSR4, VDAC3, HS2ST1, MCU, MIF, NDUFA13, MCCC2, CUBN, ATP5F1D, ACAA2, MTX1, SDF4, COX4I1, TM9SF2, HNRNPC, TXNDC5, DHCR7, DLD, MRPL40, H4C1, TIMM13, RAB1B, HSD17B12, HMOX2, PLS3, PDHB, ARL8A, TOMM6, MRPL22, SLC25A15, PNPT1, SUCLG1, SPCS1, SEC11A, SDHB, TMX1, CDC50A, EPCAM, MRPL9, APOL2, IKBIP, MYDGF, ITGB1, RPL10A, AIFM1, MARCKS, PGRMC1, ABCD3, ALDH1B1, VKORC1, YME1L1, RPL24, HIBCH, CD151, FLOT1, SPTAN1, ME2, AMPD3, FKBP8, LMF2, STT3B, RPS5, TECR, HM13, MRPL45, RAB8A, RPS15, RPS13, MRPL16, RPL28, GANAB, HACL2, TMED2, ACADVL, EMC8, GRAMD1A, MRPS15, PLD3, RPL15, FAR1, DHODH, PITRM1, UQCRH, MFN2, AK4, RPS11, TRABD, COX5B, SFXN2, SMIM20, HSD17B4, SSR1, HSP90AB1, ALDH3A2, MTCH1, CRYZ, MRPL15, PLGRKT, GPD2, ALDOA, YBX1, ACADSB, PPA1, ALDH2, RAB6B, MRPS25, GNAS, GYG1, MBOAT7, ITGA5, MRPS2, H3C15, NIPSNAP1, COX15, HYDIN, SCCPDH, RAB18, RPL36, MPC1, VAMP7, NDUFS1, ALG5, SUCLA2, ACOT13, GLRX5, RPL23, MT-ATP6, CD81, BCS1L, TIMM9, M6PR, GLS, NFXL1, TOMM7, FECH, RAI14, ATP2B4, CARS2, HDHD5, PTPN2, PODXL, ACBD5, MRPS18B, NFU1, DPM3, IRS4, TPBG, MIA3, MRPL43, APP, AP2M1, UFL1, SEC61B, HADH, TEX264, CYBA, ACADM, ETFB, APMAP, TMPO, SPRYD4, RTN3, CPT2, TMCO1, BRI3BP, GOSR1, PDPR, PPOX, EWSR1, DNAJA3, CTSD, IGF2BP1, CD47, GLG1, CYP51A1, VAMP8, FDFT1, HINT2, TMEM9, COX5A, ATP6AP1, MRPS30, CCDC51, MDH2, SLC25A10, HADHA, MMGT1, NSUN4, TFAM, PRDX5, PPIB, RPL29, IARS2, PLSCR1, RP2, EMC7, DHRS13, BCKDHB, RPL5, MPZL1, VAPB, ATP5PF, GGCX, NDUFA3, RPS25, PRXL2A, LBR, RPL17, NDUFS3, MRPL39, MT-ATP8, ZMPSTE24, MGST1, NDUFAF1, LAMP2, LMAN1, RPL27A, PAM16, COQ8B, NFS1, RAB12, SLC7A1, CCDC171, LSR, CLPTM1, SOD2, RAB6A, TMEM70, SDHC, DECR1, CLCN7, HBA1, RPL8, RHOT2, BNIP1, HK1, MOGS, MTCH2, HNRNPK, ATP11C, MT-CO2, SYNJ2BP, SARM1, DNAJC19, SCO2, PDE12, MRPL57, ESYT1, PRKAR2A, RPL14, MRPL48, YARS2, RPS8, MRPL14, TWF2, GHITM, MRM3, MPC2, NDUFB7, RPL32, RAB10, IDH2, NDC1, SORT1, ATP6V0A2, OCIAD2, CHCHD6, ATP5MG, NDUFB5, ERP29, HSP90B1, PDIA4, ACSL3, VTI1B, MRPL10, CYC1, SLC25A5, GCSH, MAGT1, MRPS9, TIMM21, HSDL2, GCDH, RPL7, LMNB2, RFT1, SLIRP, FAU, ESYT2, PRDX3, ADAM10, NDUFAF4, NDUFB1, MRPL37, TST, CKMT1A, PTPN1, P4HB, OSBPL8, TXN2, C1QBP, GNAI1, TMEM259, AKAP1, CHCHD1, MAK, SLC25A4, SLC1A5, MRPL18, MRPL17, ERMP1, ERAL1, POLDIP2, CALM1, IGF1R, PDHX, TOMM40, UQCC6, COX6C, FAM162A, STX7, LAMTOR4, MRPS21, SLC25A13, COA1, ALDH5A1, CLN6, LARS2, PKM, PPP2R2C, CDH2, ATP5ME, RPL4, SPTLC1, TBXT, DSG2, ALG1, NDUFA11, DDRGK1, ENO1, PSAP, VAPA, CANX, PRAF2, FNDC3A, PRDX4, CYB5R1, KTN1, SCARB1, RPL19, ELMOD2, HNRNPU, RPS18, CD9, EMC4, MRPS12, MRPL27, RHOG, HSDL1, BNC2, PVR, B2M, CHCHD3, LYRM7, DNAJC11, TUFM, TSFM, ATP6V0C, CTNND1, DLAT, PGRMC2, LAMTOR5, MRPL19, RPL9, CDKAL1, COQ5, VAMP4, SFXN1, FDXR, NDUFB3, CLINT1, COX7A2L, LAMTOR1, GALNT2, GRPEL1, PTCD3, CADM1, TIMM10, FUNDC2, RIDA, UQCRC1, CISD2, PCSK1, NDUFAF2, CLPP, H3-3A, GNB1, MRPS14, GHDC, YWHAE, ATP1B3, NDUFA5, PDHA1, NDUFB9, FKBP11, ITGB6, NDUFA12, ATP5IF1, CYB5A, RPS20, SLC25A21, ECI1, PYCR1, NDUFAF3, SLC7A2, TMUB1, MRPS27, NUP210, MSN, SLC25A3, STOM, PRKCSH, TM9SF3, ECSIT, IDH3A, MBLAC2, CKAP4, RPL18A, NDUFB2, RPS6, FAF2, CTNNA1, GNB2, PEX3, IVD, UQCRB, MARCKSL1, PHB1, STT3A, SPTLC2, HSPA1A, SCAMP1, MMUT, TARS2, RPLP2, RPL12, RPS3, SUCLG2, TOMM70, DAP3, MLEC, SHMT2, GNAI3, CYB5B, RPN1, ACAD9, TMEM33, LMAN2, MRPS35, ACTN4, MRPL13, TMEM43, YBX3, HIBADH, MMAB, HAX1, HNRNPM, TMEM109, HLA-C, THEM6, BASP1, LDHB, ALDH1L1, ERLIN1, ECHS1, BCKDHA, KPNB1, RPL18, SERBP1, LPCAT1, MACROD1, SLC7A5, XPNPEP3, FH, TAMM41, OPA3, FAM186B, SLC25A11, PON2, TRAP1, ZNF132, GLDC, DHCR24, NUCLEOLIN, NDUFB11, LETM1, MRPS31, YIPF5, BCKDK, KLC1, IDH3G, NDUFS7, CISD1, BAIAP2L1, EMD, DCAKD, NME1, PTDSS1, PROCR, RAB5IF, RPL21, LAMP1, ABCB7, UBAC2, NDUFAB1, SYPL1, VIM, TMTC3, PDIA3, TIMMDC1, PDF, ADPGK, FDX1, ALDH6A1, MIPEP, OAT, MRPL3, ELAC2, ITGAV, OSTC, STX16, RAP1B, HK2, TIMM10B, SFXN4, TOMM22, ERP44, CLGN, BCAP31, NUCB1, REEP5, STX6, SUPV3L1, SARS2, GPX1, NDUFB4, PPA2, TMED9, SLC16A1, MGST3, GCAT, ZNF518B, HLA-B, SEC63, EMC2, CPD, TFB1M, RACK1, FADS2, LYPLA1, OXA1L, SGPL1, TBL2, MRPL11, NCLN, PLP2, GNG12, AARS2, UBE2G2, MTPAP, LMNB1, RMND1, CNPY2, ATP2A2, ATP5PB, RAB24, SLC3A2, SLC38A2, FIS1, EXD2, COX7A2, HSPE1, IBA57, ITGB3, MRPS33, HACD3, NNT, TMEM258, PMPCB, DDX28, MRPS5, ALDH9A1, GNAI2, MGME1, TACO1, ALCAM, STX4, ABHD10, TOMM5, PMPCA, STX12, ATP5PO, COA3, TOR1AIP2, NCBP2AS2, RPS23, MRPS23, COMT, ALDH7A1, ACOT9, MRPL2, CLCC1, GSTK1, MRRF, MRPL28, NIPSNAP2, MRPL34, CCDC47, ERH, TRMT10C, BANF1, GOT2, PYCR2, LAP3

Column: 41467_2024_45615_MOESM4_ESM.xlsx-Replicate_2-Gene_names
Genes (989): SRPRA, TMED7, ELOVL1, TMEM177, MGME1, IFT81, COA3, RPS19, AFG3L2, HADH, ATP5PO, MRPL2, HSPE1, BASP1, DBT, MRPL57, GNB1, GCSH, RPL10, MRPL11, RPS18, RPS10, FASN, MRPL44, LRPPRC, LAMC1, TYMP, LYSET, RPLP1, SRPRB, MOV10, NDUFB10, NDUFS2, MRPL20, NFS1, MTDH, MRPS31, GTPBP6, HMOX2, SMC4, VDAC3, ISOC2, TMEM33, VKORC1, SFPQ, HIGD1A, IBA57, TFB1M, C1QBP, COX7A2, RPL17, COX7A2L, MRPS2, CEPT1, ALDH1B1, MRPL45, TOMM5, DEDD2, LARS2, NDUFA13, TRMU, MRPL39, C1orf94, PSMB2, MRPS21, NUCLEOLIN, TAMM41, RPL22, MMGT1, GOT2, ETFA, ZNF681, HDHD5, LYAR, SUCLG1, TRAPPC5, NDUFB6, PABPC4, DCAKD, RPL11, PFN1, DNAI7, MTERF4, PTK7, SLIRP, MRPL43, CALR, TNRC6C, MYH9, BCS1L, GRAMD1A, NAALADL2, HSD17B10, FH, BSG, SEC63, HSP90AA1, COX14, RAB21, THEM6, ACADS, FDXR, NDUFA11, AGPS, TIMM17B, LRRC59, GOLIM4, LSS, PPIF, PDK3, P3H1, DLD, HNRNPU, IGF2R, MRPL24, P4HB, CLTC, OPA1, SLC25A3, ATP5ME, CYB5R1, IDH3A, MRPS30, CTNNB1, ALG5, ALDH18A1, ERLIN2, TARDBP, ABHD11, ACSS1, U2SURP, EXOG, RPS11, ATP5PF, SLC25A24, PKM, LYRM7, RPL8, GPT2, MRPL41, PGRMC2, RPL3, TMEM70, GLRX5, ABCB10, ISCA1, ECHDC1, MRPL4, RPS16, PPIA, AMPD3, PARK7, CLPB, MTHFD2, ALDH9A1, CS, ARMCX3, CD44, DIABLO, BCKDHA, FLOT1, OCLN, MRPL28, SSBP1, MTCH2, DPM3, ALDH7A1, CNP, SUCLA2, MTX1, EMSY, DHRS7B, FAM3C, RDH13, COX6B1, HNRNPM, TMEM41B, LYPLA1, RPL38, PLGRKT, RPL27A, ZNF443, ELMOD2, SPRYD4, MARS2, MARCKSL1, ALG13, RPS5, PDHX, SUDS3, DHX30, MRPL18, FLOT2, TTC19, EMC1, SCAMP3, RPS3, COX4I1, KHDRBS1, MMAB, CIPC, COA4, ARMC10, HINT2, GCDH, RPL36, CDC5L, YWHAE, LYRM4, PNPT1, POLR3G, CYC1, NDUFA9, RPL9, NDUFA7, MRPS12, PCMT1, NDUFS8, PC, RPS20, NDUFB9, CKAP4, TXN2, MARCKS, YARS2, AP2A1, DCXR, DLST, DUT, TMX1, SYN3, FKBP8, POLDIP2, MTFP1, SLC7A1, SNAP23, ALG9, ZFP37, MRPL10, AK4, TECTA, GPD2, ACADSB, FAM162A, MTG2, AGK, MTERF3, HSDL1, NDUFAF8, ATP5IF1, SCCPDH, SMARCD1, MRPL53, CKMT1A, L2HGDH, PDHA1, COMTD1, HMGCL, ATP2A2, OCIAD1, MRPL51, ARL13A, MRPL12, MRPL50, MRPL23, DDOST, G3BP2, RPSA, ZCCHC8, JMJD1C, UFL1, PRDX4, SDHB, RARS2, RALY, DNAJA3, CSE1L, RARB, NIPSNAP1, HSP90B1, GFM2, NDUFC2, MRPS33, VARS2, TANC2, ECH1, RPL27, MRPS23, VWA8, ARL8A, PREB, MRPS18A, MT-ATP6, POLRMT, PTPN1, NME3, MBLAC2, TRIM4, NDUFAB1, AKR1B1, PRAF2, LONP1, POLDIP3, AASS, COQ8A, MT-ATP8, NAXE, GRPEL1, CPOX, DECR1, SSR4, QTRT2, GRN, GXYLT1, DHODH, HSPA1A, IDH2, TTN, EXD2, IGF2BP1, RAB35, HYOU1, RPL28, ACAA2, PPM1B, VKORC1L1, ITGAE, ARF3, SLC25A12, MRPL34, NADK2, RPS25, NDUFS7, HSD17B4, DDX28, RPL15, CARS2, SLC25A5, RPL5, MRPS15, SLC25A19, MRPL49, STARD9, PTCD3, YBEY, MECR, MT-CO2, PYCR1, PCK2, ATG4A, COQ3, CDC42, COX20, CISD1, ZBED5, FAF2, ATP5F1C, FXN, AP2M1, ISCA2, SERPINH1, FOXRED1, MMUT, NIPSNAP3A, MRPL19, GRSF1, GPR179, SLC3A2, YWHAZ, FASTKD5, UQCC2, RHOT2, PPA2, IARS2, MRPS25, PDP1, PDK1, MRPL21, MRPL35, MRPL46, ACSF3, DHTKD1, DARS2, TMX3, MFN1, SLC27A4, DLAT, MRPL55, HADHA, COQ9, RPS2, TFRC, SV2A, OAT, TMCO1, LAMP1, BCL2L13, MRPL9, ITGB1, GAPDH, PHB1, ARL2, MRPL40, MOGS, BCKDK, TMEM65, MTPAP, STX18, PDE12, RAB10, SLC25A20, RPL24, NCLN, TIMM10B, HSPD1, GTPBP10, TMPRSS9, AK2, HK1, RANBP2, EMC2, THAP2, LCT, TACO1, HSD17B8, SLCO2B1, VIM, MRPL30, GSR, IDH3G, TBCK, SLC25A1, RPN2, RPL32, SOD2, TECR, PTRH2, CPT2, NDUFV1, PNRC2, DLG3, NIPSNAP2, MRPS7, RMDN3, FDX2, RPL7A, RPS8, ALDH6A1, UQCRH, HNRNPA1, MPC2, CAT, GANAB, CCDC88B, NDUFB1, MRPS9, IMMT, MIX23, KRT10, CERS2, FAHD1, GLS, NSDHL, CRYZ, RAB39A, NSUN2, FKBP4, CATSPERT, MRPS34, PRDX3, TIMM9, FAU, CTSB, COMT, HIBCH, NDUFS6, SLC25A11, TST, HSPA9, OGDH, EPHX1, ME2, MRPL38, MAGT1, RPL7, ALYREF, GAA, PCCA, FECH, LVRN, PDIA3, COX15, PRKAR2A, CELSR1, GADD45GIP1, AKAP1, MICU1, RPL34, COA7, H3C15, TIMM10, SLC16A1, PDPR, TPI1, GATD3, CD151, TRABD, RPL18, TOMM6, SACM1L, HIBADH, NDUFA5, XPNPEP3, RPS23, MCCC2, UQCRB, NDUFA6, NDUFA10, PCDH1, ATAD1, NDUFAF7, TOR1AIP2, EMD, RPS15A, ATP6AP1, RPN1, LBR, RAB8A, PRDX5, TIMCC, CHTOP, NUDT19, FMN2, HAGH, HSPA8, RHOT1, GCAT, RIDA, NSUN4, LETMD1, VAPB, COXFA4, UQCRC1, NFXL1, VDAC1, TMPO, HTRA2, MTX2, ABHD10, SLC25A13, OXA1L, RAB7A, COX5A, LMAN1, PEX11B, SPCS3, QRSL1, RPL13A, STOML2, VAPA, SLC25A15, TMED10, NOA1, GRPEL2, PAM16, TMEM230, ALDH4A1, PSMG2, NF1, PRKCSH, BAX, CFAP47, TIMM29, TLE5, MRPS16, MRPL33, BCKDHB, PCCB, MRPL16, BCAP31, RPS13, STX7, DAP3, NFU1, SUCLG2, ACTN4, KYAT3, RTN4IP1, FAR1, NT5DC3, HADHB, SDHA, PTCD1, COLGALT1, ATPAF1, CCDC47, PDIA4, GRHPR, SDHD, IFT80, RPL23A, LMAN2, SLC25A14, NDUFA2, ETFDH, MRPS17, NDUFA8, MRPL15, OSTC, LETM1, RPL13, UBE2G2, SLC25A4, UBAC2, RAB18, MRPL58, CLPX, MRPL3, MRPL13, RPL12, ATP1B3, CRAT, SAFB2, DNAJC11, MRRF, AUP1, RTN4, CTSD, ZNF518B, PRDX1, MTCH1, MIF, ATP5F1D, PMPCA, PUS1, ACOT13, ATP5PD, TIMM44, SEC61B, HACD3, MTIF2, UBXN4, ACAD9, PCYOX1, HSP90AB1, SLC25A10, COX7C, DTD1, SCO1, MSRB2, TIMM13, FASTKD4, ALDH2, LYRM2, MRPL17, HNRNPK, MLEC, TFAM, MRM3, ACOT4, AK3, FLNA, PPIB, ACADM, CORO1C, RPS6, IVD, UQCR10, RRP12, RPL21, HARS2, CANX, MRPS27, NDUFS1, ATP5F1A, AARS2, HSDL2, FLAD1, GCGR, ERP29, ATAD3A, MCU, A1CF, RPS24, COQ7, TIMM8A, PRPF6, NDUFAF4, ERAL1, DHX58, NME4, GPR180, TBL2, HAX1, ACADVL, MRTFB, ATP5PB, TJP1, GNL3, BPHL, CLCC1, ECSIT, RAB14, RPL19, MANF, RDH11, POLG, TSFM, NDUFB4, IDH3B, UBE3B, SYNJ2BP, LDHB, RDH14, AGPAT5, ETFB, PDF, EGLN1, CCDC51, THAP9, ATP1A1, AIFM1, BDH1, TBXT, NDUFA12, GATC, RPL6, TMEM223, EEF2, PTPMT1, HIF1A, GPX1, GATB, MRPL37, WARS2, LAMTOR1, SDR39U1, CLPP, SEC22B, RPL31, GLG1, ATP5MK, MRPS5, SURF1, CISD2, MRPS22, BCAT2, ATP6V0A1, TEX264, COX6A1, VDAC2, RPL14, MRPL14, CPT1A, TUFM, NDUFS5, MRPS18B, MRPL27, RPL23, GHITM, PPOX, HSPA5, PITRM1, FXR2, SFXN3, SARS2, DNM3, RASSF1, MPST, CISD3, CKB, TFB2M, SLC27A2, APMAP, SURF4, EP400, RNASET2, PPA1, ACAT1, ATP5MJ, SLC25A6, CPD, CYCS, NME1, PGM3, AKR7A2, LAMP2, GK2, TMEM109, CYB5B, NDUFB8, DNAJC19, FIS1, COQ8B, RDX, TRMT10C, HNRNPA2B1, KGD4, IDI1, BANF1, PDHB, SUPV3L1, N4BP3, SYNM, GCC1, TRAP1, PHB2, H3-3A, TIMM8B, H4C1, TMLHE, NLN, RPUSD3, CHCHD6, NDUFAF1, RMDN1, COX6C, SPTLC1, NNT, ECI2, ATP5F1B, ALDH5A1, ZCWPW1, TOMM70, PYCR2, PEX5, MIPEP, RHOA, ACO2, OPA3, EARS2, COA6, N4BP1, PGAM5, MRPS35, LSG1, ALDH1L2, FDFT1, LDHA, NDUFS4, GSTK1, SFXN2, UMPS, CUL5, PDIA6, PTGR3, FDX1, MRPL48, CYP51A1, TMEM126A, OCIAD2, IRS4, MRPS24, CYB5R3, SSR1, ACSL3, ENO1, ECI1, GUK1, NT5DC2, COX17, NDUFS3, SCO2, SCD5, YWHAQ, ANXA6, IKBIP, MTHFD1L, LAP3, CHCHD1, TRUB1, MRPS11, TSLP, MRPS28, MRPS6, NDUFAF3, ROMO1, TIMM50, ATAD3B, MRPS14, SLC1A5, MED12L, HAGHL, SHMT2, NDUFB3, RAB23, POR, NUP210, STIM1, HNRNPC, SAMM50, MCAT, THNSL1, SEC62, ATP5MG, SFXN4, GDAP1, HYDIN, CHCHD3, TXNDC5, MDH2, AMMECR1L, DNASE2, DNAH17, NDUFAF2, PTGES2, KPNB1, RPS14, VAT1, PGRMC1, TOMM7, UQCR11, RPS9, ESYT1, APOO, LMNB1, SLC7A5, PEX14, PGM5, GLDC, OXCT1, RPL10A, MRPS26, MYO19, TARS2, RPS15, RPS3A, TMEM11, FNBP1L, PROX1, ACOT9, NDUFB11, YBX1, UQCRQ, TIMM21, MRPL22, STT3A, SSR3, RPL29, MATR3, CNPY2, NDUFV2, COQ5, HCCS, UQCRC2, RPS29, RPL4, ALDH3A2, MACROD1, ELAC2, UQCC6, LYPLAL1, KTN1, SFXN1, TOMM22, PLCH2, MICOS10, HSD17B12, YME1L1, MEI1, MRPL1, NDUFB7, ISCU, MFN2, HDHD3, ECHS1, ALDH1L1, DHCR7, TOMM40, OXSM, JUP, COX5B, PMPCB, RPL18A, SCAMP4, ATP6V0D1, ABCD3, FUNDC2, TRRAP, RPL35, ATP5MF, ABCB7, TIMMDC1, GFM1, ERMP1, MRPL47, TOMM20, SRSF3, NARS2

Column: 41467_2024_45615_MOESM6_ESM.xlsx-Figure_1C-Unnamed_1
Genes (9): TMED9, TMED10, TMED2, TMED6, TMED1, TMED7, TMED3, TMED4, TMED5
